Paper: PMC3664578 (part 6 of 11)
Gene lists read by software from the paper's tables and supplementary files (Rummagene). Names were converted to human gene symbols, whatever the organism studied; row order is not kept.

Column: pone.0064868.s002.xlsx-Fig5-Table5_6-Brune_et_al_Genes_increased_in_HRS_v_normal_GC_centrocytes_FC_2_n_1747
Genes (1630): A2M, AAK1, AAMDC, ABCA3, ABCC10, ABCC3, ABCG1, ABHD12, ABHD14A, ABHD16A, ABTB2, ACADVL, ACE, ACKR1, ACO1, ACOT13, ACOT7, ACP2, ACP5, ACSS2, ACTA2, ACTN1, ACVR1, ACVR1B, ACVRL1, ADA2, ADAMDEC1, ADAP1, ADAT3, ADCY1, ADCY9, ADGRE1, ADGRG1, ADI1, ADM, ADRM1, ADTRP, AGAP3, AGPAT3, AHNAK, AIF1, AIFM2, AK4, AKIP1, AKR1A1, AKR1C3, AKT3, ALG3, ALKBH6, ALKBH7, ALOX15B, ALPK2, AMPD2, AMPH, ANAPC11, ANKRD22, ANKRD9, ANO10, ANTKMT, ANTXR2, ANXA1, ANXA2, ANXA4, AOAH, AP3D1, AP3S2, APBA3, APH1B, APMAP, APOBEC3A, APOBEC3B, APOC1, APOC2, APOE, APOL1, APOL3, APOO, APRT, AQP3, ARAP2, ARF3, ARHGAP26, ARHGEF40, ARID5A, ARL4C, ARL6IP5, ARMC7, ARRB1, ASAH1, ASCL2, ASMTL, ASXL1, ATF3, ATG7, ATL3, ATOX1, ATP1B1, ATP5F1E, ATP5MC1, ATP5ME, ATP5MF, ATP5MJ, ATP5MK, ATP6AP1, ATP6V0B, ATP6V0C, ATP6V0E1, ATP6V0E2, ATP6V1D, ATP6V1F, ATRAID, AUP1, AURKAIP1, AVEN, AVPI1, B2M, B3GALT6, B4GALT5, BAD, BATF, BATF3, BBIP1, BBLN, BCAP31, BCKDK, BCL2L14, BCL3, BCS1L, BEX5, BHLHE40, BLOC1S1, BLTP2, BLVRA, BLVRB, BMAL2, BMP2, BOLA3, BOP1, BRI3, BSG, BZW2, C11orf96, C12orf57, C14orf119, C15orf61, C17orf58, C19orf12, C1QA, C1QB, C1R, C1S, C1orf122, C1orf21, C1orf50, C1orf53, C1orf54, C2, C3, C3AR1, C5orf24, CALHM2, CALHM6, CALR, CAMKK2, CAMTA1, CANX, CAPG, CAPN2, CARD10, CARD16, CARD19, CARD9, CARM1, CASP1, CAV1, CAVIN3, CBR3, CBX6, CCDC3, CCDC50, CCDC59, CCDC71L, CCDC85B, CCL17, CCL18, CCL19, CCL22, CCL4, CCL5, CCND2, CCNE1, CCNO, CCNY, CCR1, CCR5, CCR7, CCRL2, CCT7, CD14, CD163, CD2, CD24, CD247, CD274, CD28, CD300A, CD300LF, CD33, CD3D, CD3G, CD40, CD44, CD5, CD59, CD6, CD63, CD68, CD74, CD80, CD86, CD8A, CD8B, CDC34, CDC42EP5, CDC42SE1, CDIPT, CDK4, CDKN1A, CDS2, CEBPB, CEBPD, CEP164, CERS2, CES2, CETP, CFAP157, CFD, CFLAR, CFP, CHCHD10, CHCHD2, CHCHD6, CHCHD7, CHI3L1, CHIT1, CHN1, CHPF2, CHST2, CHST7, CHURC1, CIAO1, CIAO2B, CIMAP1B, CISD3, CISH, CKLF, CLCN7, CLEC10A, CLEC11A, CLEC12A, CLEC4A, CLEC4E, CLEC7A, CLIC1, CLIC2, CLIC6, CLPB, CLPP, CLTB, CLU, CMBL, CMC2, CMKLR1, CMTM3, CNIH4, CNPY2, COA3, COA4, COA6, COL18A1, COL1A1, COL1A2, COL3A1, COL4A1, COL4A2, COL6A1, COL6A3, COL7A1, COL9A2, COMMD1, COMMD5, COMT, COPS9, COPZ1, COQ10B, CORO1B, CORO1C, COX14, COX16, COX17, COX4I1, COX5B, COX6A1, COX6B1, COX6C, COX7A1, COX7A2, COX7B, COX7C, COX8A, COXFA4, COXFA4L3, CPSF4, CRAT, CREB3, CREBL2, CREG1, CRIP1, CRIPT, CRTAM, CRTAP, CRTC3, CSF1R, CSF2RA, CSF3R, CSRP1, CSRP2, CST3, CST7, CSTA, CSTB, CTHRC1, CTLA4, CTNNA1, CTSA, CTSB, CTSC, CTSK, CTSL, CTSZ, CTTN, CUEDC2, CUTA, CX3CL1, CXCL10, CXCL13, CXCL14, CXCL16, CXCL9, CXCR3, CXCR6, CYB561, CYB5A, CYBA, CYC1, CYFIP1, CYP1B1, CYP27A1, CYP27B1, CYP4Z1, CYSTM1, DAB2, DAD1, DAPK1, DBI, DCANP1, DCHS1, DCSTAMP, DCTD, DCTPP1, DDIT4, DDOST, DDRGK1, DDX18, DECR2, DENND5A, DERL1, DESI1, DFFA, DGAT2, DHRS13, DHRS2, DHRS7, DHX30, DHX37, DIABLO, DNAAF9, DNAJC1, DNAJC19, DNAJC5B, DNASE1L3, DNMT3A, DNPEP, DNPH1, DOK2, DPH3, DPM3, DPP4, DPP7, DPT, DRAM1, DRC9, DSE, DST, DTD1, DTX3L, DTYMK, DUSP1, DUSP22, DUSP3, DUSP4, DUSP5, DVL1, DYNLL2, DYNLT1, DYSF, EBI3, EBP, EBPL, ECI1, EDF1, EEF1D, EFCAB11, EFEMP2, EFHD2, EGFL6, EGFR, EHBP1, EHD1, EIF2S1, EIF3G, EIF4A1, EIF4E2, EIF4EBP1, ELL2, ELOB, ELOC, EMC10, EMC6, EMC7, EMILIN2, EML1, EML2, EML4, EMP3, ENDOV, ENG, ENO3, ENPP2, ENTPD6, ENTREP3, EOMES, EPAS1, EPB41L2, EPHB1, EPOP, EPS8L1, ERAL1, ERG28, ERH, ERN1, ESS2, ETHE1, ETS2, ETV6, ETV7, EVA1C, EXOSC1, EXOSC4, EXT2, F12, F13A1, F2R, FABP3, FABP5, FABP6, FAHD2A, FAM110B, FAM162A, FAM171A1, FAM174B, FAM174C, FAM20C, FAM50A, FAM89A, FAM89B, FARP1, FAU, FBF1, FBN1, FBP1, FBXL15, FBXL16, FBXO6, FCER1G, FDCSP, FDX2, FDXR, FERMT2, FGGY, FGL2, FGR, FJX1, FKBP11, FKBP1A, FKBP9, FLOT1, FLVCR2, FN1, FNDC3B, FNIP2, FOLR1, FOXC1, FOXO3, FPR1, FRMD4A, FSCN1, FTH1, FTL, FUCA1, FUT4, FXR1, FXYD6, FZD2, G0S2, G6PC3, GADD45A, GADD45G, GALE, GALM, GALNT11, GALNT2, GAMT, GAP43, GAS1, GAS2L1, GAS7, GATA3, GBP1, GBP2, GBP5, GCAT, GEMIN6, GFER, GFPT2, GGCX, GGT1, GGTA1, GIMAP1, GIMAP4, GIMAP5, GIMAP6, GIMAP7, GJA4, GLA, GLDC, GLIPR2, GLIS2, GLMP, GLRX2, GLUL, GM2A, GNA15, GNG5, GNLY, GNPDA1, GNPTAB, GNPTG, GNS, GOLGA7, GOPC, GOSR2, GPANK1, GPNMB, GPR132, GPR161, GPR68, GPR84, GPRC5B, GPX1, GPX4, GRAMD1A, GRN, GRPEL1, GSDMD, GSS, GSTK1, GSTO1, GSTP1, GTF3C1, GUK1, GYG1, GZMA, GZMB, GZMH, GZMK, H1-2, H2AC25, H2AJ, H2BC12, H2BC5, H3-3B, H4C11, HABP4, HACL2, HAGH, HAPLN3, HAVCR2, HAX1, HCFC1R1, HCST, HDAC8, HDGFL3, HDHD5, HEBP1, HEXA, HEXB, HEXIM1, HEY1, HGF, HIGD2A, HIKESHI, HINT1, HINT2, HK3, HLA-A, HLA-B, HLA-C, HLA-E, HLA-F, HLA-G, HLX, HNRNPLL, HOXB2, HOXC6, HS1BP3, HS3ST2, HS3ST3A1, HSD11B1, HSD17B1, HSD3B7, HSP90B1, HSPA1A, HSPA6, HSPB1, HSPE1, HTATIP2, HTRA1, HTRA2, HTRA4, ICAM1, ICAM2, ICOS, ID2, IDO1, IER3, IER5L, IFI27, IFI27L1, IFI30, IFI35, IFI6, IFIT3, IFITM1, IFITM2, IFITM3, IFNGR2, IFT43, IGF2R, IGFBP7, IGFLR1, IGSF3, IGSF6, IL10RA, IL13RA1, IL15RA, IL17RA, IL18RAP, IL1R1, IL1R2, IL1RN, IL21R, IL27RA, IL2RA, IL2RB, IL31RA, IL32, IL4I1, IL6, IL6R, IL7R, IMPDH1, INHBE, INPP1, INPP4A, INPP4B, INSIG1, INTS5, IPCEF1, IRAK1, IRF1, IRF2BP2, IRF2BPL, IRF5, IRF9, ISCA1, ISCU, ISG15, ITGAM, ITGAV, ITGAX, ITGB5, ITM2A, ITPK1, JAG2, JAKMIP1, JAM2, JAM3, JAML, JMJD4, JMJD6, JPT1, JUN, JUNB, JUND, KCNC4, KCNMA1, KCTD12, KDELR1, KDELR2, KDSR, KEAP1, KHDRBS3, KIAA0513, KIF13B, KIFC2, KISS1R, KLC2, KLF2, KLF4, KLHDC8B, KLHDC9, KLHL21, KLRK1, KNOP1, KRTCAP2, KSR1, KYNU, LACTB, LAG3, LAGE3, LAIR1, LAIR2, LAMB3, LAMP1, LAMP2, LAMP3, LAP3, LARP6, LAYN, LCP2, LDLRAP1, LEF1, LEPROTL1, LGALS1, LGALS2, LGALS3, LGALS3BP, LGMN, LILRB1, LILRB2, LILRB3, LIN7B, LITAF, LMF1, LMNA, LMO4, LPL, LRG1, LRP10, LRPAP1, LRRC25, LSM1, LST1, LTAP1, LTBP2, LUZP1, LYZ, M6PR, MAF, MAFB, MAFF, MAL, MALSU1, MAN1C1, MAN2B1, MANEAL, MANF, MAP3K11, MAP3K3, MAP4, MAPK11, MAPK13, MAPKAPK3, MARCHF2, MARCKS, MARCO, MAST4, MAT2A, MB21D2, MBOAT1, MCRIP2, MDP1, MEA1, MESD, METTL1, METTL22, MFSD12, MGAT1, MGAT4B, MGLL, MGST3, MICAL2, MICALL2, MICOS10, MICOS13, MIF, MIIP, MIMS2, MINK1, MITF, MLEC, MLPH, MMD, MMP1, MMP12, MMP2, MMP9, MPND, MR1, MRC2, MREG, MRM3, MRPL14, MRPL17, MRPL22, MRPL24, MRPL33, MRPL36, MRPL40, MRPL41, MRPL46, MRPL47, MRPL52, MRPL55, MRPL57, MRPS11, MRPS12, MRPS18C, MRPS21, MRPS24, MRPS28, MRPS33, MRTO4, MS4A6A, MSRB1, MSRB2, MT-ATP6, MT-CO2, MT-ND2, MT1E, MT1F, MT1G, MT1H, MT1HL1, MT1X, MT2A, MTARC2, MTCH1, MTFP1, MTLN, MVB12B, MVP, MXRA5, MXRA8, MYADM, MYC, MYDGF, MYL6B, MYO1F, MYOF, MZT2A, MZT2B, N4BP2L2, NAA10, NAA60, NAAA, NABP1, NAGA, NAPRT, NAV1, NAXE, NBL1, NCBP2, NCF2, NCOR2, NDFIP1, NDRG1, NDST2, NDUFA1, NDUFA11, NDUFA12, NDUFA13, NDUFA2, NDUFA3, NDUFA6, NDUFA7, NDUFAF2, NDUFAF8, NDUFB1, NDUFB10, NDUFB11, NDUFB2, NDUFB3, NDUFB4, NDUFB6, NDUFB8, NDUFB9, NDUFC2, NDUFS6, NDUFS8, NDUFV3, NECTIN2, NEK11, NENF, NEURL3, NFE2L1, NFIB, NFIC, NFKBIA, NHP2, NICOL1, NINJ1, NIT2, NKG7, NLRC5, NME1, NME3, NME4, NMRAL1, NNMT, NOC4L, NOD2, NOL3, NOP10, NOP16, NOSIP, NPB, NPC2, NPDC1, NPL, NPM1, NPM3, NPRL3, NQO2, NR1H3, NR2C2AP, NSDHL, NT5DC4, NTMT1, NUB1, NUDT14, NUDT18, NUDT5, NUFIP1, NUTF2, NXN, NXT1, OASL, OAZ2, OGFOD3, OLFM1, OPN3, OPTN, ORMDL1, ORMDL2, OSBPL1A, OSBPL6, OSCP1, OSM, OSMR, OST4, OTUB1, OXLD1, OXNAD1, P2RY13, P4HB, PAK1, PALLD, PAM, PAM16, PAPSS2, PARM1, PARP12, PARVB, PBX4, PCBD2, PCED1A, PCGF2, PCK2, PCOLCE, PDCD4, PDE4A, PDE4DIP, PDGFRA, PDLIM4, PDPN, PDXK, PECAM1, PERP, PET100, PEX14, PEX16, PFDN2, PFKP, PGGHG, PHF1, PHF5A, PHLDA2, PHPT1, PIEZO1, PIGP, PIGY, PIK3IP1, PIK3R5, PIN4, PINK1, PLA2G2D, PLA2G4C, PLA2G7, PLAAT3, PLAAT4, PLAU, PLAUR, PLBD1, PLEK, PLEKHF1, PLEKHG3, PLEKHO2, PLGRKT, PLIN2, PLOD3, PLP2, PLPP3, PLPP5, PLSCR3, PLXNA1, PLXND1, PNP, POLE4, POLR1C, POLR1H, POLR2F, POLR2H, POLR2I, POLR2L, POLR3D, POMP, PON2, POP5, POP7, POPDC2, PPCDC, PPIB, PPIF, PPP1R14B, PPP2R1B, PPT1, PRCP, PRDX1, PRDX4, PRDX5, PRELID1, PREX1, PRF1, PRKCSH, PROSER2, PRR5, PRR5L, PRRT3, PRXL2B, PSAP, PSEN2, PSMA5, PSMA7, PSMB10, PSMB2, PSMB3, PSMB4, PSMB5, PSMB6, PSMB9, PSMD13, PSME1, PSME2, PSMG4, PTDSS2, PTGDS, PTGER4, PTGR3, PTP4A3, PTPMT1, PTPRF, PTPRO, PTRH2, PTRHD1, PUSL1, PWWP2B, PXDC1, PXN, PYCARD, PYCR1, QDPR, QSOX1, QTGAL, RAB13, RAB20, RAB24, RAB31, RAB32, RAB34, RAB37, RAB42, RAB43, RAB5C, RABEPK, RABIF, RACK1, RAD51C, RAD51D, RALB, RALGDS, RAMP1, RAMP3, RARRES1, RARRES2, RASAL2, RASGEF1A, RASSF4, RBCK1, RBFOX2, RBIS, RBM47, RBMS1, RBPMS, RCAN2, RCL1, RCN1, REEP4, REEP5, RER1, REX1BD, REXO2, RFFL, RFLNB, RGL1, RGS1, RHBDD3, RHBDF1, RHEBL1, RHOC, RHOF, RILPL1, RILPL2, RIN2, RIN3, RIOX2, RIPOR1, RNASEH1, RNASEH2C, RNASEK, RNF114, RNF130, RNF135, RNF145, RNF181, RNF207, RNF213, RNF31, RNH1, ROMO1, RORA, RPL10, RPL12, RPL13, RPL15, RPL18, RPL22, RPL22L1, RPL23, RPL24, RPL27, RPL27A, RPL29, RPL30, RPL31, RPL34, RPL35, RPL35A, RPL36, RPL36A, RPL36AL, RPL37, RPL37A, RPL38, RPL39, RPL41, RPLP1, RPLP2, RPN1, RPN2, RPP25L, RPS10, RPS13, RPS15, RPS15A, RPS16, RPS17, RPS19, RPS21, RPS23, RPS25, RPS26, RPS27L, RPS28, RPS29, RPS5, RPS9, RPSA, RRAD, RRAGD, RRP36, RTN1, RTN2, RTP4, RUSC1, RUVBL2, RXRA, RYBP, S100A10, S100A11, S100A4, S100A6, S100A8, S100A9, S100B, S1PR3, SAMD4A, SAMHD1, SAMM50, SAT1, SATB1, SCARB2, SCLY, SCO2, SCPEP1, SDC4, SDF2, SDF4, SDHAF1, SDHC, SDSL, SEC61A2, SEC61B, SEC61G, SECTM1, SELENOK, SELENOS, SELENOW, SELPLG, SEMA3F, SEMA4C, SEMA6A, SERPINA1, SERPINB1, SERPINB6, SERPINB8, SERPINF1, SERPING1, SERTAD1, SETD5, SFN, SFT2D1, SFT2D2, SFXN3, SGCB, SGPL1, SGSH, SH2D1A, SH2D2A, SHB, SHFL, SIDT2, SIGIRR, SIGLEC15, SIGLEC7, SIL1, SIRPA, SIRPG, SIVA1, SLA, SLA2, SLAMF1, SLAMF7, SLAMF8, SLC12A7, SLC19A1, SLC1A3, SLC20A1, SLC22A23, SLC25A11, SLC25A26, SLC25A28, SLC25A29, SLC26A11, SLC27A2, SLC29A3, SLC2A3, SLC2A6, SLC31A1, SLC31A2, SLC35B1, SLC35D2, SLC35F6, SLC35H1, SLC37A4, SLC38A10, SLC39A14, SLC39A3, SLC39A4, SLC43A3, SLC44A1, SLC45A4, SLC47A1, SLC48A1, SLC52A2, SLC5A6, SLC67A1, SLC7A7, SLC9A1, SLC9A9, SLCO2B1, SLIRP, SMCO4, SMIM12, SMIM3, SNAPC5, SNF8, SNN, SNRPD2, SNRPG, SNX11, SNX9, SOCS1, SOCS2, SOCS3, SOD2, SORD, SPARC, SPATA20, SPATA2L, SPATS2L, SPCS3, SPHK1, SPIDR, SPINT2, SPN, SPPL3, SPSB1, SQLE, SQOR, SQSTM1, SRA1, SRD5A3, SREBF1, SRGN, SRI, SRPRB, SRRM2, SSBP4, SSR3, SSR4, STARD10, STAT1, STAT3, STAT4, STAT5A, STEAP3, STING1, STMN3, STOM, STOML1, STOML2, STUB1, STX4, SUB1, SUCLG1, SULF2, SULT1C2, SUMO2, SUPT3H, SUPT4H1, SURF1, SURF4, SUSD1, SVIP, SYDE1, SYNGR3, SYS1, SYTL3, TAF10, TAF1D, TAGLN2, TAP1, TBC1D25, TBCA, TBCB, TBL2, TCEAL3, TCF25, TCF7L2, TCIRG1, TCN2, TCTN2, TDG, TECPR1, TENM2, TENT5A, TEX2, TFDP2, TFE3, TFEC, TFPI2, TFRC, TGFB1I1, TGFBI, TGM2, THAP4, THEMIS2, THY1, TIFAB, TIMCC, TIMM10, TIMM13, TIMM8B, TIMP1, TIMP2, TLCD1, TLE1, TLR2, TLR8, TM9SF1, TMBIM6, TMED1, TMED2, TMED3, TMED4, TMED9, TMEM106C, TMEM120A, TMEM140, TMEM147, TMEM14C, TMEM158, TMEM160, TMEM163, TMEM167A, TMEM176A, TMEM176B, TMEM18, TMEM185B, TMEM204, TMEM205, TMEM208, TMEM223, TMEM258, TMEM273, TMEM43, TMEM50A, TMEM50B, TMEM97, TMOD1, TMSB10, TNC, TNFAIP2, TNFAIP3, TNFRSF10A, TNFRSF10B, TNFRSF10D, TNFRSF14, TNFRSF1A, TNFRSF1B, TNFRSF4, TNFRSF8, TNFRSF9, TNFSF10, TNFSF13, TNFSF13B, TNIK, TNIP1, TNIP2, TNPO1, TNS1, TNS3, TOMM22, TOMM5, TOP1MT, TPM1, TPMT, TRADD, TRAF1, TRAFD1, TRAP1, TRAPPC3, TRAPPC4, TRAPPC5, TRD, TREM2, TRIM47, TRMT6, TRPV2, TSEN15, TSEN34, TSPAN17, TSPAN31, TSPAN4, TSPAN5, TSPO, TSR3, TST, TSTD1, TTC38, TTC39A, TTLL6, TTYH2, TUBA1A, TUBB2B, TUBB6, TUSC2, TXN, TXNDC17, TYMP, TYROBP, UBA52, UBASH3A, UBB, UBE2F, UBE2L6, UBE2Z, UBE3B, UBL5, UBXN1, UNC119, UPB1, UPP1, UQCC2, UQCC3, UQCC6, UQCR10, UQCR11, UQCRQ, UROD, USP32, UXT, VAMP5, VARS2, VASH1, VAT1, VCAM1, VDAC3, VDR, VEGFA, VIM, VKORC1, VMO1, VNN1, VPS25, VPS26B, VPS37C, VPS4A, VSIR, VWA5A, VWF, WARS1, WDR13, WDR54, WDR81, WFS1, WIPI1, WLS, WSB1, XKR8, XYLT2, YBX3, YIF1A, YIPF2, YRDC, ZAP70, ZBED2, ZBTB32, ZBTB42, ZCCHC24, ZCRB1, ZDHHC11, ZDHHC12, ZDHHC14, ZDHHC16, ZDHHC18, ZG16B, ZGPAT, ZMAT2, ZMIZ2, ZNF174, ZNF511, ZNF593, ZNF688, ZNF747, ZNG1A, ZNRD2, ZNRF1

Column: pone.0064868.s002.xlsx-Fig5-Table5_6-Top_640_genes_increased_n_640
Genes (601): A2M, AAK1, ABCC10, ABCC3, ABHD12, ACO1, ACOT7, ACP2, ACSS2, ACVRL1, ADAMDEC1, ADAP1, ADGRE1, AGPAT3, AHNAK, AIF1, ALPK2, AMPH, ANKRD22, ANKRD9, ANTKMT, ANXA1, ANXA2, ANXA4, APMAP, APOBEC3B, APOC1, APOE, APRT, ARF3, ARL6IP5, ASAH1, ASXL1, ATF3, ATOX1, ATP1B1, ATP5MC1, ATP5ME, ATP5MJ, ATP5MK, ATP6V0E1, AURKAIP1, B2M, B3GALT6, B4GALT5, BATF, BATF3, BBLN, BCL2L14, BCL3, BEX5, BHLHE40, BLVRA, BLVRB, BOLA3, BRI3, C11orf96, C12orf57, C15orf61, C1QA, C1QB, C1S, C1orf53, C1orf54, C3, C3AR1, CALHM6, CALR, CAMKK2, CAPG, CAPN2, CARD16, CASP1, CAV1, CCDC50, CCDC59, CCDC85B, CCL17, CCL18, CCL19, CCL22, CCL5, CCND2, CCR7, CD14, CD163, CD2, CD274, CD3D, CD44, CD59, CD6, CD63, CD80, CD86, CD8A, CDKN1A, CDS2, CEBPB, CEBPD, CETP, CFD, CFLAR, CHCHD7, CHI3L1, CHIT1, CHST7, CIAO2B, CIMAP1B, CISD3, CKLF, CLEC10A, CLEC4E, CLEC7A, CLIC2, CLU, CMTM3, CNIH4, CNPY2, COL1A1, COL1A2, COL3A1, COL6A1, COL6A3, COMT, COPS9, CORO1B, CORO1C, COX5B, COX6A1, COX7A2, COXFA4L3, CREG1, CRIP1, CRTAP, CSRP2, CST7, CSTA, CSTB, CTHRC1, CTLA4, CTSB, CTSC, CTSK, CTSL, CTSZ, CTTN, CXCL10, CXCL13, CXCL14, CXCL16, CXCL9, CXCR3, CYB5A, CYFIP1, CYP27A1, CYP27B1, CYP4Z1, CYSTM1, DAB2, DAD1, DAPK1, DBI, DCANP1, DCTD, DDIT4, DENND5A, DERL1, DESI1, DHRS2, DNAJC1, DNAJC5B, DNPEP, DNPH1, DOK2, DPH3, DPT, DRAM1, DRC9, DSE, DUSP1, DUSP4, EBI3, EBPL, EDF1, EEF1D, EFEMP2, EFHD2, ELOB, EMILIN2, EML4, EMP3, ENO3, ENPP2, EPAS1, EPOP, ERN1, ETHE1, F12, FABP5, FABP6, FAM162A, FBP1, FBXO6, FCER1G, FDCSP, FDXR, FGR, FKBP11, FKBP1A, FN1, FNIP2, FOLR1, FOXC1, FPR1, FRMD4A, FTH1, FTL, FUCA1, G0S2, G6PC3, GADD45G, GALE, GAS2L1, GAS7, GBP1, GBP2, GBP5, GGCX, GGT1, GGTA1, GIMAP1, GIMAP5, GIMAP6, GIMAP7, GLIPR2, GLIS2, GLRX2, GLUL, GM2A, GNA15, GNPDA1, GNPTAB, GNS, GPNMB, GPR161, GPR68, GPR84, GPX1, GPX4, GSS, GSTO1, GUK1, GZMB, GZMH, H1-2, H2AJ, H2BC12, HAVCR2, HCST, HDGFL3, HEBP1, HEXB, HGF, HLA-A, HOXC6, HSD11B1, HSPA1A, HSPE1, HTATIP2, HTRA4, ICAM1, ICOS, ID2, IER3, IFI27L1, IFI30, IFI6, IFITM1, IFITM2, IFT43, IGF2R, IGFBP7, IGSF3, IGSF6, IL13RA1, IL15RA, IL1R2, IL2RA, IL2RB, IL4I1, IL6, IL6R, IL7R, IRF1, IRF2BP2, IRF2BPL, ISCA1, ISCU, ISG15, ITGAM, ITM2A, ITPK1, JAML, JUN, KRTCAP2, KSR1, LAG3, LAIR1, LAMB3, LAMP1, LAMP2, LAMP3, LAYN, LDLRAP1, LEPROTL1, LGALS1, LGALS2, LGALS3, LITAF, LMNA, LST1, LYZ, MAF, MAFB, MAFF, MAL, MAPKAPK3, MARCO, MAST4, METTL1, MGLL, MGST3, MICAL2, MICOS13, MLEC, MMP12, MMP9, MRPL41, MRPL57, MRPS11, MS4A6A, MSRB1, MT-ATP6, MT-CO2, MT-ND2, MT1E, MT1F, MT1G, MT1H, MT1HL1, MT1X, MT2A, MTFP1, MVB12B, MVP, MXRA5, MYADM, MYOF, NBL1, NCF2, NDFIP1, NDRG1, NDUFA2, NDUFA3, NDUFA6, NDUFAF2, NDUFB1, NDUFB9, NDUFS8, NENF, NFKBIA, NICOL1, NINJ1, NIT2, NME3, NNMT, NOP10, NPC2, NPL, NQO2, NR1H3, NT5DC4, NUB1, OGFOD3, OPTN, ORMDL2, OSBPL6, OST4, OXLD1, OXNAD1, PAK1, PAM, PARVB, PCK2, PCOLCE, PDE4DIP, PDXK, PECAM1, PERP, PHLDA2, PHPT1, PIK3R5, PIN4, PLA2G4C, PLA2G7, PLAAT4, PLAU, PLBD1, PLGRKT, PLPP3, PLPP5, PLSCR3, PLXNA1, PLXND1, POLR2H, POLR2I, PPIB, PPP2R1B, PRDX4, PRELID1, PRF1, PSAP, PSEN2, PSMB5, PSME2, PTGDS, PTGER4, PTP4A3, PTPRO, PTRH2, PXDC1, PYCARD, QSOX1, RAB13, RAB20, RAB31, RAB34, RAB42, RARRES1, RARRES2, RASSF4, RBCK1, RBPMS, RFLNB, RGL1, RGS1, RHEBL1, RHOF, RILPL1, RIPOR1, RNASEK, RNF145, RNF213, ROMO1, RPL13, RPL31, RPL35A, RPL36, RPL38, RPN1, RPS19, RPS21, RPS27L, RRAD, S100A11, S100A8, SAT1, SCARB2, SCO2, SDF4, SEC61B, SEC61G, SECTM1, SELENOK, SELENOS, SELENOW, SELPLG, SEMA4C, SERPINA1, SERPINB1, SERPINB6, SERPINF1, SERPING1, SFN, SGPL1, SGSH, SIRPG, SLAMF7, SLAMF8, SLC12A7, SLC19A1, SLC1A3, SLC22A23, SLC25A29, SLC26A11, SLC2A3, SLC2A6, SLC31A2, SLC47A1, SLC67A1, SLC7A7, SLCO2B1, SLIRP, SMCO4, SMIM12, SNRPG, SOCS2, SOCS3, SOD2, SORD, SPARC, SPATS2L, SPCS3, SPPL3, SQLE, SQOR, SRD5A3, SRGN, SRI, SSR3, SSR4, STAT1, STAT5A, STING1, STMN3, STOM, STOML1, SUB1, SULF2, SURF4, SUSD1, SYTL3, TAP1, TENM2, TFPI2, TGFBI, THY1, TIMCC, TIMM13, TIMM8B, TIMP1, TIMP2, TLR8, TMED9, TMEM140, TMEM147, TMEM208, TMEM258, TMEM273, TMEM50B, TMSB10, TNFAIP2, TNFAIP3, TNFRSF10B, TNFRSF1A, TNFRSF1B, TNFRSF8, TNFRSF9, TNFSF10, TNFSF13, TNFSF13B, TNIP2, TNS1, TOMM5, TRAF1, TRAPPC4, TSPAN4, TSPAN5, TTC39A, TTYH2, TUBA1A, TUBB2B, TUBB6, TXN, TXNDC17, TYMP, TYROBP, UBASH3A, UBE2L6, UBE3B, UPB1, UPP1, UQCR11, UQCRQ, VAMP5, VCAM1, VEGFA, VIM, VWA5A, WARS1, WDR54, WLS, YBX3, YIF1A, ZBED2, ZBTB32, ZDHHC14, ZG16B, ZNF593, ZNRF1

Column: pone.0064868.s002.xlsx-Fig5-Table5_6-Top_484_genes_increased_n_484
Genes (453): A2M, AAK1, ABCC10, ABCC3, ACOT7, ACSS2, ACVRL1, ADAMDEC1, ADGRE1, AGPAT3, AIF1, ALPK2, ANKRD9, ANXA2, ANXA4, APMAP, APOBEC3B, APOC1, APOE, APRT, ARF3, ARL6IP5, ASAH1, ATF3, ATOX1, ATP5MJ, ATP5MK, ATP6V0E1, AURKAIP1, B2M, B3GALT6, B4GALT5, BATF, BATF3, BBLN, BCL2L14, BEX5, BHLHE40, BLVRA, BOLA3, BRI3, C11orf96, C12orf57, C15orf61, C1QA, C1QB, C1S, C1orf53, C1orf54, C3, C3AR1, CALHM6, CAMKK2, CAPG, CAPN2, CARD16, CCDC50, CCL17, CCL18, CCL22, CCL5, CCND2, CCR7, CD14, CD163, CD2, CD274, CD3D, CD44, CD59, CD6, CD63, CD80, CD86, CD8A, CDKN1A, CEBPB, CEBPD, CETP, CFD, CFLAR, CHI3L1, CHIT1, CHST7, CKLF, CLEC7A, CLU, CMTM3, CNIH4, CNPY2, COL1A1, COL3A1, COL6A1, COL6A3, COMT, COPS9, CORO1B, COX5B, COX7A2, COXFA4L3, CREG1, CRTAP, CSRP2, CST7, CSTA, CSTB, CTHRC1, CTLA4, CTSB, CTSC, CTSK, CTSL, CTSZ, CTTN, CXCL10, CXCL13, CXCL16, CXCL9, CYB5A, CYFIP1, CYP27A1, CYP27B1, CYP4Z1, DAB2, DAPK1, DCANP1, DCTD, DDIT4, DENND5A, DERL1, DESI1, DHRS2, DNPEP, DNPH1, DPH3, DRAM1, DRC9, DSE, DUSP1, DUSP4, EBI3, EBPL, EFEMP2, EFHD2, ELOB, EMILIN2, EML4, ENO3, ENPP2, EPAS1, EPOP, ETHE1, F12, FABP5, FAM162A, FBXO6, FDCSP, FDXR, FGR, FKBP11, FKBP1A, FN1, FOLR1, FOXC1, FPR1, FTH1, FTL, FUCA1, G0S2, G6PC3, GADD45G, GALE, GAS2L1, GBP1, GBP2, GBP5, GGT1, GGTA1, GIMAP1, GIMAP5, GIMAP6, GIMAP7, GLIPR2, GLIS2, GLUL, GM2A, GNA15, GNPDA1, GNS, GPNMB, GPX1, GPX4, GSS, GSTO1, GZMB, GZMH, H2AJ, H2BC12, HAVCR2, HEXB, HGF, HLA-A, HSD11B1, HSPA1A, HTATIP2, HTRA4, ICAM1, ICOS, ID2, IER3, IFI27L1, IFI30, IFI6, IFITM1, IFITM2, IFT43, IGF2R, IGFBP7, IGSF3, IGSF6, IL13RA1, IL15RA, IL1R2, IL2RA, IL2RB, IL4I1, IL6, IL7R, IRF1, IRF2BPL, ISCU, ISG15, ITGAM, ITM2A, ITPK1, JAML, JUN, KRTCAP2, KSR1, LAG3, LAIR1, LAMB3, LAMP1, LAMP2, LAMP3, LAYN, LEPROTL1, LGALS1, LGALS2, LGALS3, LITAF, LMNA, LYZ, MAF, MAFB, MAFF, MAL, MAPKAPK3, METTL1, MGLL, MGST3, MICAL2, MLEC, MMP12, MMP9, MRPL57, MS4A6A, MSRB1, MT-CO2, MT-ND2, MT1E, MT1F, MT1H, MT1HL1, MT1X, MT2A, MTFP1, MVB12B, MYOF, NBL1, NCF2, NDRG1, NDUFA2, NDUFA3, NDUFA6, NDUFB1, NDUFB9, NENF, NFKBIA, NICOL1, NINJ1, NME3, NNMT, NPC2, NPL, NR1H3, NT5DC4, NUB1, OGFOD3, OPTN, PAK1, PARVB, PDXK, PECAM1, PERP, PHLDA2, PHPT1, PIK3R5, PLA2G7, PLAAT4, PLAU, PLBD1, PLGRKT, PLPP3, PLPP5, PLSCR3, PLXNA1, PLXND1, PPIB, PPP2R1B, PRDX4, PRELID1, PRF1, PSAP, PSEN2, PSMB5, PSME2, PTGDS, PTGER4, PTP4A3, PTPRO, PTRH2, PXDC1, PYCARD, RAB13, RAB20, RAB31, RAB34, RAB42, RARRES1, RARRES2, RASSF4, RBCK1, RGL1, RGS1, RHOF, RILPL1, RNASEK, RNF145, RNF213, ROMO1, RPL35A, RPL36, RPL38, RPN1, RPS19, RPS21, RPS27L, RRAD, S100A11, S100A8, SAT1, SCARB2, SCO2, SDF4, SELENOK, SELENOW, SELPLG, SEMA4C, SERPINA1, SERPINB1, SERPINB6, SERPINF1, SERPING1, SFN, SLAMF7, SLAMF8, SLC12A7, SLC19A1, SLC1A3, SLC26A11, SLC2A6, SLC31A2, SLC67A1, SLCO2B1, SLIRP, SMCO4, SOCS2, SOCS3, SOD2, SORD, SPARC, SPATS2L, SPPL3, SQOR, SRD5A3, SRGN, SRI, SSR3, SSR4, STAT1, STAT5A, STING1, STMN3, STOM, STOML1, SUB1, SURF4, SUSD1, SYTL3, TAP1, TENM2, TFPI2, TGFBI, THY1, TIMM8B, TIMP1, TIMP2, TLR8, TMED9, TMEM147, TMEM258, TMEM273, TMSB10, TNFAIP2, TNFAIP3, TNFRSF10B, TNFRSF1A, TNFRSF1B, TNFRSF8, TNFSF13B, TNIP2, TNS1, TOMM5, TRAF1, TSPAN4, TTC39A, TTYH2, TUBA1A, TUBB2B, TUBB6, TXN, UBASH3A, UBE2L6, UQCR11, UQCRQ, VIM, WARS1, YBX3, YIF1A, ZBED2, ZBTB32, ZNRF1
